Paper: PMC6061041
Gene lists read by software from the paper's tables and supplementary files (Rummagene). Names were converted to human gene symbols, whatever the organism studied; row order is not kept.

Column: 438_2018_1427_MOESM4_ESM.xlsx-Table_3a-Supplemental_Table_3a_Haplotypes_found_among_individuals_from_San_Sebastian_and_San_Jerónimo_SsSj_Cusco_and_Pacarictampu_districts_Cusco_and_Puno
Caption: Supplementary material 4 (XLSX 16 KB)
Genes (27): KRT1, KRT10, KRT14, KRT15, KRT16, KRT17, KRT18, KRT19, KRT20, KRT23, KRT24, KRT25, KRT26, KRT27, KRT3, KRT31, KRT32, KRT34, KRT36, KRT37, KRT38, KRT39, KRT4, KRT40, KRT5, KRT7, KRT9
